Paper: PMC3617164
Gene lists read by software from the paper's tables and supplementary files (Rummagene). Names were converted to human gene symbols, whatever the organism studied; row order is not kept.

Column: ppat.1003284.s002.xlsx-single_list_91_combined_probes-Unnamed_2
Caption: hTERT alters chromatin remodeling genes, including Bmi1. Following identification of the 2077 hTERT RT-independent gene changes (changes shared by hTERTwt and hTERT-D868A as shown in Figure 6B), arrays were submitted for functional annotation clustering. Of the clusters identified, one of the top ten clusters formed based on enrichment scores was a cluster of 91 probes related to chromatin remodeling, shown as a list.(XLSX)  Click here for additional data file
Genes (83): FANCD2, CDCA5, ASH1L, MSH2, SMARCAD1, NCAPH, ARID2, ASF1B, H1-4, SETDB2, UBE2E1, DTX3L, RAD54L, RUVBL1, NCAPH2, JADE2, HMGN2, TBL1XR1, NSD2, EPC2, NR3C1, DSCC1, CBX4, TAF9, BUB3, JMJD1C, USP16, CHD1, EPC1, H3C15, KDM5B, CBX3, CPA4, KAT6A, ARID4B, CHD6, CHAF1B, TNFRSF6B, KDM3A, TP53, SMARCA5, SHPRH, SMARCB1, SMCHD1, KDM5A, H3C12, PDS5B, WRAP53, PRKDC, KIFC1, EP300, RAD50, NAP1L1, WRN, RPS6KA5, KMT2A, CDCA8, BMI1, NBN, CENPA, RB1, H1-3, STAG3, PHB1, H2AX, RSF1, SMARCA1, BPTF, H2BC11, POT1, H1-5, AEBP2, HASPIN, CENPV, H3C2, CHD7, DNMT1, MCM2, CBX7, HLTF, EHMT2, CHD9, HJURP
